Paper: PMC9800604 (part 6 of 9)
Gene lists read by software from the paper's tables and supplementary files (Rummagene). Names were converted to human gene symbols, whatever the organism studied; row order is not kept.

Column: Table_2.xlsx-DEGs_CD8__TEMRA-CD8_TEMRA_cells
Genes (2025): AAK1, AATF, ABCF1, ABHD14A, ABHD14B, ABI1, ABI3, ABRACL, ABTB1, ACAA2, ACADVL, ACAP1, ACAP2, ACIN1, ACP1, ACTB, ACTG1, ACTN4, ACTR1A, ACTR1B, ACTR2, ACTR3, ADAM8, ADAR, ADD3, ADGRE5, ADGRG1, ADH5, ADIPOR1, ADRB2, ADRM1, ADSS2, AGTRAP, AHNAK, AHSA1, AIP, AKAP13, AKAP9, AKIRIN1, AKIRIN2, AKNA, AKR1B1, ALDH9A1, ALDOA, ALKBH7, ALOX5AP, ANAPC11, ANAPC16, ANAPC5, ANKHD1, ANKRD12, ANKRD44, ANP32A, ANP32B, ANP32E, ANXA1, ANXA11, ANXA2, ANXA2R, ANXA5, ANXA6, ANXA7, AOAH, AP1M1, AP2M1, AP2S1, APBB1IP, APEH, APEX1, APH1A, APMAP, APOBEC3C, APOBEC3G, APOL6, APRT, ARAP2, ARF1, ARF3, ARF4, ARF5, ARF6, ARFGAP3, ARGLU1, ARHGAP15, ARHGAP25, ARHGAP30, ARHGAP4, ARHGAP45, ARHGAP9, ARHGDIA, ARHGDIB, ARHGEF1, ARHGEF2, ARHGEF3, ARID4B, ARIH2, ARL2BP, ARL4C, ARL5A, ARL6IP1, ARL6IP4, ARL6IP5, ARLN, ARPC1B, ARPC2, ARPC3, ARPC4, ARPC5, ARPC5L, ARRB2, ASCL2, ASF1A, ASH1L, ATF6B, ATF7IP, ATG12, ATG3, ATM, ATP1A1, ATP2B4, ATP5F1A, ATP5F1B, ATP5F1C, ATP5F1D, ATP5F1E, ATP5IF1, ATP5MC1, ATP5MC2, ATP5MC3, ATP5ME, ATP5MF, ATP5MG, ATP5MJ, ATP5MK, ATP5PB, ATP5PD, ATP5PF, ATP5PO, ATP6AP1, ATP6AP2, ATP6V0B, ATP6V0C, ATP6V0D1, ATP6V0E1, ATP6V0E2, ATP6V1F, ATP6V1G1, ATRAID, ATRX, ATXN10, AUP1, AURKAIP1, B2M, BABAM1, BACC1, BAG6, BANF1, BATF, BAX, BAZ1A, BAZ1B, BAZ2A, BBLN, BBX, BCAP31, BCL7B, BCLAF1, BDP1, BECN1, BIN1, BIN2, BLOC1S1, BLOC1S4, BNIP2, BPTF, BRD2, BRK1, BRWD1, BSG, BST2, BTF3, BTG1, BTN3A1, BTN3A2, BTN3A3, BUB3, BUD31, BZW1, C11orf58, C12orf57, C12orf75, C14orf119, C16orf54, C18orf32, C19orf53, C1D, C1QBP, C1orf21, C9orf78, CABIN1, CACYBP, CALCOCO2, CALHM2, CALM1, CALM2, CALM3, CALR, CAMLG, CANX, CAP1, CAPN1, CAPN2, CAPZA1, CAPZA2, CAPZB, CARD16, CASP1, CASP4, CASP8, CAST, CAT, CBLB, CBX3, CCDC107, CCDC12, CCDC124, CCDC69, CCDC85B, CCDC88C, CCL4, CCL4L2, CCL5, CCND2, CCND3, CCNDBP1, CCNI, CCNL1, CCSER2, CCT2, CCT3, CCT4, CCT5, CCT6A, CCT7, CCT8, CD164, CD2, CD226, CD247, CD27, CD2BP2, CD300A, CD320, CD37, CD3D, CD3E, CD3G, CD44, CD46, CD47, CD48, CD5, CD52, CD53, CD58, CD6, CD63, CD69, CD7, CD74, CD8A, CD8B, CD96, CD99, CDC123, CDC25B, CDC26, CDC37, CDC42, CDC42EP3, CDC42SE1, CDC42SE2, CDIPT, CDK2AP2, CDK5RAP3, CDKN1B, CDKN2D, CEBPZ, CELF2, CEP78, CFAP97, CFDP1, CFL1, CFLAR, CGGBP1, CHCHD10, CHCHD2, CHD2, CHD3, CHMP2A, CHMP4A, CHST12, CHURC1, CIAO1, CIAO2A, CIAO2B, CIB1, CIRBP, CIRSR, CISD3, CISH, CITED2, CKLF, CLDND1, CLEC2B, CLEC2D, CLIC1, CLIC3, CLINT1, CLNS1A, CLPP, CLTA, CLTB, CMC1, CMPK1, CMTM3, CMTM6, CNBP, CNIH1, CNN2, CNOT2, CNOT7, CNPPD1, CNPY2, CNPY3, COA3, COMMD6, COMMD7, COMT, COPB1, COPB2, COPE, COPS5, COPS6, COPS9, COPZ1, CORO1A, CORO1B, CORO7, COTL1, COX14, COX16, COX17, COX4I1, COX5A, COX5B, COX6A1, COX6B1, COX6C, COX7A2, COX7A2L, COX7B, COX7C, COX8A, COXFA4, CPNE1, CPNE3, CRBN, CRIP1, CSDE1, CSK, CSNK1A1, CSNK2B, CST7, CSTB, CTDSP1, CTR9, CTSC, CTSD, CTSS, CTSW, CUL4A, CUTA, CWC15, CX3CR1, CXCR4, CYB561D2, CYB5R3, CYBA, CYBC1, CYC1, CYCS, CYFIP2, CYLD, CYRIB, CYTH1, CYTH4, CYTIP, DAD1, DAP3, DAXX, DAZAP2, DBI, DBNL, DCAF5, DCAF7, DCK, DCTN1, DCTN2, DCTN3, DCXR, DDB1, DDIT4, DDOST, DDRGK1, DDT, DDX17, DDX18, DDX21, DDX24, DDX39A, DDX39B, DDX3X, DDX46, DDX5, DDX54, DDX6, DECR1, DEF6, DEK, DENND1C, DENND2D, DENR, DERL1, DGCR6L, DGKZ, DGUOK, DHRS7, DHX36, DIAPH1, DIP2A, DNAJA1, DNAJA2, DNAJB1, DNAJB14, DNAJB6, DNAJC1, DNAJC15, DNAJC19, DNAJC7, DNAJC8, DNMT1, DNTTIP2, DOCK10, DOCK8, DOK2, DPM3, DPP7, DR1, DRAP1, DSTN, DUSP1, DUSP2, DUT, DYNC1H1, DYNLL1, DYNLT3, EAPP, EBP, ECH1, EDF1, EEF1A1, EEF1B2, EEF1D, EEF1G, EEF2, EFCAB14, EFHD2, EGLN2, EHD1, EID1, EIF1, EIF1AX, EIF1B, EIF2AK1, EIF2AK2, EIF2S2, EIF2S3, EIF3A, EIF3D, EIF3E, EIF3F, EIF3G, EIF3H, EIF3I, EIF3K, EIF3L, EIF3M, EIF4A1, EIF4A2, EIF4B, EIF4E2, EIF4EBP2, EIF4G2, EIF4H, EIF5, EIF5A, EIF5B, EIF6, ELF1, ELOB, ELOC, ELOVL1, ELOVL5, EMB, EMC10, EMC3, EMC4, EMC6, EMC7, EMD, EML4, EMP3, ENO1, ENSA, ENY2, EOMES, EPB41, EPC1, EPRS1, EPS15, ERAP2, ERCC5, ERGIC3, ERH, ERICH1, ERLEC1, ERP29, ERP44, ESYT1, ETFA, ETHE1, ETS1, EVI2B, EVL, EWSR1, EZR, F2R, FAAP20, FAM107B, FAM162A, FAM174C, FAM204A, FAM32A, FAU, FBL, FBXL5, FBXO7, FBXW5, FCGR3A, FCMR, FCRL6, FDFT1, FDPS, FDX1, FERMT3, FGD3, FGFBP2, FGFR1OP2, FGR, FIBP, FIP1L1, FIS1, FKBP11, FKBP1A, FKBP5, FKBP8, FLI1, FLNA, FLOT1, FLOT2, FLT3LG, FNBP1, FNBP4, FNTA, FOXN3, FOXP1, FRG1, FTH1, FTL, FUNDC2, FUS, FXR1, FXYD5, FYB1, FYN, FYRD1, FYTTD1, G3BP1, G3BP2, G6PD, GABARAP, GABARAPL1, GABARAPL2, GADD45B, GADD45GIP1, GANAB, GAPDH, GATA3, GBP1, GBP2, GBP4, GBP5, GCC2, GDI2, GET3, GGNBP2, GHITM, GID8, GIMAP1, GIMAP2, GIMAP4, GIMAP5, GIMAP6, GIMAP7, GIT2, GLG1, GLIPR1, GLIPR2, GLO1, GLOD4, GLRX, GLTP, GLUD1, GLUL, GMFG, GMIP, GNAI2, GNAI3, GNAS, GNB2, GNG2, GNG5, GNLY, GNPTAB, GNPTG, GOLGA4, GOLGA7, GOLPH3, GON4L, GPAA1, GPATCH8, GPBP1, GPI, GPR174, GPR65, GPS1, GPS2, GPSM3, GPX4, GRAP2, GRB2, GRSF1, GSDMD, GSK3B, GSTK1, GSTO1, GSTP1, GTF2A2, GTF2F1, GTF3A, GTF3C6, GUK1, GYG1, GYPC, GZMA, GZMB, GZMH, GZMK, GZMM, H1-3, H1-4, H2AZ1, H2AZ2, H3-3A, H3-3B, H4C3, HACD4, HADHA, HAX1, HCLS1, HCST, HDAC1, HDDC2, HERPUD1, HERPUD2, HIGD2A, HINT1, HINT2, HLA-A, HLA-B, HLA-C, HLA-DPA1, HLA-DPB1, HLA-DQA2, HLA-DQB1, HLA-DRA, HLA-DRB1, HLA-DRB5, HLA-E, HLA-F, HM13, HMGA1, HMGB1, HMGB2, HMGN1, HMGN2, HMGN3, HMGN4, HMOX2, HNRNPA0, HNRNPA1, HNRNPA2B1, HNRNPA3, HNRNPC, HNRNPDL, HNRNPF, HNRNPH1, HNRNPH3, HNRNPK, HNRNPM, HNRNPR, HNRNPU, HNRNPUL1, HOPX, HP1BP3, HPS1, HSD17B10, HSD17B11, HSP90AA1, HSP90AB1, HSP90B1, HSPA5, HSPA8, HSPA9, HSPB1, HSPD1, HSPE1, IAH1, ICAM2, ICAM3, ID2, IDH2, IDH3G, IDS, IER2, IER3IP1, IFI16, IFI27L2, IFI6, IFITM1, IFITM2, IFITM3, IFNGR1, IFT25, IGBP1, IK, IKZF1, IKZF3, IL10RA, IL16, IL27RA, IL2RB, IL2RG, IL32, IL7R, ILF2, ILF3, ILK, IMMT, IMP3, INO80E, INPP5D, INTS11, IQGAP1, IQGAP2, IRF1, IRF2, IRF3, IRF9, ISCU, ISG15, ISG20, ITGA4, ITGAL, ITGB1, ITGB1BP1, ITGB2, ITGB7, ITK, ITM2A, ITM2B, ITSN2, JAK1, JPT1, JTB, JUN, JUNB, KCNA3, KCNAB2, KDELR1, KDELR2, KDM5A, KGD4, KHDRBS1, KIF2A, KIF5B, KLF2, KLF3, KLF6, KLHDC2, KLRB1, KLRC4, KLRD1, KLRF1, KLRG1, KLRK1, KMT2C, KMT2E, KPNB1, KRAS, KRT10, KRTCAP2, KTN1, KXD1, LAG3, LAIR1, LAMP1, LAMTOR1, LAMTOR2, LAMTOR4, LAMTOR5, LAPTM4A, LAPTM5, LASP1, LAT, LBH, LBR, LCK, LCP1, LCP2, LDHA, LDHB, LEPROTL1, LGALS1, LILRB1, LIMD2, LIME1, LIPA, LITAF, LMAN1, LMAN2, LMBRD1, LNPEP, LPCAT1, LPXN, LRP10, LRPAP1, LRRFIP1, LSM10, LSM14A, LSM2, LSM3, LSM4, LSM5, LSM6, LSM7, LSM8, LSP1, LTAP1, LTB, LUC7L2, LUC7L3, LY6E, LY9, LYAR, LYPLA1, LYPLA2, LYSMD2, M6PR, MACF1, MAD1L1, MAF1, MAGED2, MAGOH, MAN2B1, MAP1LC3B, MAP2K3, MAP4K1, MAPK1IP1L, MAPRE1, MAPRE2, MAT2B, MATK, MAX, MBNL1, MBP, MCL1, MCRIP1, MCUB, MDH1, MDH2, MEA1, MEAF6, MED10, MED15, MED4, MESD, METTL23, METTL26, METTL5, METTL9, MFF, MFNG, MGAT1, MGAT4A, MGST3, MICOS10, MICOS13, MIEN1, MIER1, MIF, MIF4GD, MKRN1, MLF2, MMADHC, MOB1A, MOB2, MOB3A, MOB4, MORF4L1, MPC2, MPG, MPHOSPH8, MRFAP1, MRFAP1L1, MRPL10, MRPL16, MRPL20, MRPL28, MRPL33, MRPL34, MRPL41, MRPL43, MRPL51, MRPL52, MRPL54, MRPL57, MRPS12, MRPS18B, MRPS18C, MRPS21, MRPS24, MRPS34, MRPS5, MRPS6, MRPS7, MSN, MT-ATP6, MT-ATP8, MT-CO1, MT-CO2, MT-CO3, MT-CYB, MT-ND1, MT-ND2, MT-ND3, MT-ND4, MT-ND4L, MT-ND5, MT-ND6, MT1E, MT1F, MT1X, MT2A, MTA2, MTCH1, MTDH, MTLN, MTPN, MVP, MYADM, MYCBP2, MYD88, MYDGF, MYH9, MYL12A, MYL12B, MYL6, MYO1F, MYO1G, MZT2B, N4BP2L2, NAA38, NAAA, NACA, NAP1L1, NAP1L4, NAPA, NAXE, NBDY, NCBP2AS2, NCK1, NCKAP1L, NCOA4, NCOR1, NCOR2, NDFIP1, NDUFA1, NDUFA10, NDUFA11, NDUFA12, NDUFA13, NDUFA2, NDUFA3, NDUFA5, NDUFA6, NDUFA7, NDUFAB1, NDUFAF3, NDUFB1, NDUFB10, NDUFB11, NDUFB2, NDUFB3, NDUFB4, NDUFB6, NDUFB7, NDUFB8, NDUFB9, NDUFC1, NDUFC2, NDUFS2, NDUFS3, NDUFS5, NDUFS6, NDUFS7, NDUFS8, NDUFV1, NDUFV2, NECAP2, NEDD8, NELFCD, NEMF, NFATC2, NFATC3, NFKBIA, NHERF1, NHP2, NIBAN1, NICOL1, NIPBL, NKG7, NKTR, NME2, NME3, NOL7, NONO, NOP10, NOP53, NOP58, NOSIP, NPC2, NPEPPS, NPM1, NR3C1, NRBP1, NRDC, NSA2, NSD1, NSD3, NSG1, NT5C, NUB1, NUCB1, NUCB2, NUCKS1, NUCLEOLIN, NUDC, NUDT21, NUDT5, NUTF2, OASL, OAZ1, OCIAD1, OCIAD2, ODC1, OFD1, OGA, OGFR, OGT, OLA1, OPTN, ORAI1, ORMDL1, ORMDL3, OS9, OSBPL8, OST4, OSTC, OSTF1, OTUB1, OXA1L, P2RY8, P4HB, PA2G4, PABPC1, PAFAH1B1, PAIP2, PAK2, PAPOLA, PARK7, PARP1, PARP8, PARVG, PAXX, PBXIP1, PCBP1, PCBP2, PCID2, PCM1, PCMT1, PCNP, PCSK7, PDAP1, PDCD10, PDCD2, PDCD4, PDCD5, PDCD6, PDCD6IP, PDIA3, PDIA4, PDIA6, PDLIM2, PEBP1, PEPD, PET100, PFDN1, PFDN2, PFDN5, PFN1, PGAM1, PGK1, PGLS, PHB1, PHB2, PHF1, PHF11, PHF20, PHF3, PHIP, PHPT1, PIAS1, PIGC, PIK3IP1, PIK3R1, PIM1, PIN1, PIN4, PITHD1, PITPNC1, PKM, PKN1, PLAAT3, PLAAT4, PLAC8, PLD3, PLEK, PLEKHA1, PLEKHF1, PLEKHJ1, PLP2, PLSCR3, PMPCB, PNISR, PNKD, PNN, PNP, PNPLA2, PNRC1, PNRC2, POFUT4, POLD4, POLE3, POLR1D, POLR1H, POLR2B, POLR2E, POLR2F, POLR2G, POLR2I, POLR2J, POLR2K, POLR2L, POLR3GL, POMP, POP4, PPA1, PPCS, PPDPF, PPHLN1, PPIA, PPIB, PPIG, PPIH, PPM1G, PPP1CA, PPP1CC, PPP1R11, PPP1R12A, PPP1R18, PPP1R2, PPP1R7, PPP2CA, PPP2R1A, PPP2R2B, PPP2R5C, PPP3CC, PPP4C, PPP4R2, PPP4R3B, PPP6C, PQBP1, PRDX1, PRDX2, PRDX3, PRDX5, PRDX6, PRELID1, PRF1, PRKACB, PRKCB, PRKCH, PRKCQ, PRKCSH, PRKDC, PRMT1, PRMT2, PRNP, PRP4K, PRPF31, PRPF38B, PRPF40A, PRPF6, PRPF8, PRR13, PRR5L, PRRC2B, PRRC2C, PRSS23, PSAP, PSENEN, PSIP1, PSMA1, PSMA2, PSMA3, PSMA4, PSMA5, PSMA6, PSMA7, PSMB1, PSMB10, PSMB2, PSMB3, PSMB4, PSMB6, PSMB8, PSMB9, PSMC1, PSMC3, PSMC4, PSMC5, PSMC6, PSMD11, PSMD13, PSMD2, PSMD4, PSMD6, PSMD7, PSMD8, PSMD9, PSME1, PSME2, PSMF1, PSMG2, PSTPIP1, PTBP1, PTBP3, PTDSS1, PTGDR, PTGER2, PTGER4, PTGES3, PTK2B, PTMA, PTMS, PTP4A2, PTPN1, PTPN2, PTPN4, PTPN6, PTPN7, PTPRC, PTPRCAP, PTRHD1, PUF60, PWP1, PXN, PYCARD, PYCR2, PYHIN1, PYURF, RAB11A, RAB11B, RAB14, RAB1B, RAB27A, RAB29, RAB2A, RAB37, RAB5C, RAB5IF, RAB6A, RAB7A, RAB8A, RAB8B, RAB9A, RABAC1, RABGAP1L, RAC1, RAC2, RACK1, RAD21, RAD23A, RALGDS, RALY, RAN, RANBP1, RAP1A, RAP1B, RAP2B, RASA2, RASA3, RASAL3, RASGRP2, RASSF1, RASSF5, RBBP4, RBBP7, RBCK1, RBIS, RBL2, RBM17, RBM22, RBM25, RBM3, RBM39, RBM4, RBM42, RBM6, RBM8A, RBMX, RBX1, RCN2, RCSD1, RECQL, REEP5, REL, RELA, RER1, RESF1, REST, REX1BD, RFC1, RFTN1, RGS10, RGS14, RGS19, RHOA, RHOC, RHOF, RHOG, RHOH, RIC8A, RIOK3, RIPOR2, RNASEH2B, RNASEH2C, RNASEK, RNASET2, RNF11, RNF114, RNF115, RNF125, RNF126, RNF149, RNF166, RNF167, RNF181, RNF213, RNF216, RNF4, RNF44, RNF5, RNF7, RNH1, RNMT, RNPS1, RO60, ROCK1, ROMO1, RORA, RPA1, RPA2, RPL10, RPL10A, RPL11, RPL12, RPL13, RPL13A, RPL14, RPL15, RPL17, RPL18, RPL18A, RPL19, RPL21, RPL22, RPL22L1, RPL23, RPL23A, RPL24, RPL26, RPL27, RPL27A, RPL28, RPL29, RPL3, RPL30, RPL31, RPL32, RPL34, RPL35, RPL35A, RPL36, RPL36A, RPL36AL, RPL37, RPL37A, RPL38, RPL39, RPL4, RPL41, RPL5, RPL6, RPL7, RPL7A, RPL7L1, RPL8, RPL9, RPLP0, RPLP1, RPLP2, RPN1, RPN2, RPS10, RPS11, RPS12, RPS13, RPS14, RPS15, RPS15A, RPS16, RPS17, RPS18, RPS19, RPS19BP1, RPS2, RPS20, RPS21, RPS23, RPS24, RPS25, RPS26, RPS27, RPS27A, RPS27L, RPS28, RPS29, RPS3, RPS3A, RPS4X, RPS4Y1, RPS5, RPS6, RPS6KA1, RPS7, RPS8, RPS9, RPSA, RSBN1L, RSF1, RSL1D1, RSL24D1, RSRC2, RSRP1, RSU1, RTF1, RTF2, RTN3, RTN4, RTRAF, RUNX3, RWDD1, S100A10, S100A11, S100A4, S100A6, S1PR1, S1PR4, S1PR5, SAFB, SAMD3, SAMD9, SAMHD1, SAP18, SAP30BP, SARAF, SARNP, SASH3, SAT1, SBDS, SCAF11, SCAMP2, SCAND1, SCML4, SCP2, SDAD1, SDF2L1, SDF4, SDHA, SDHAF2, SDHC, SDHD, SEC11A, SEC11C, SEC13, SEC31A, SEC61A1, SEC61B, SEC61G, SEC62, SELENOF, SELENOH, SELENOK, SELENOS, SELENOT, SELENOW, SELL, SELPLG, SEM1, SENP6, SEPHS2, SEPTIN1, SEPTIN2, SEPTIN6, SEPTIN7, SEPTIN9, SERBP1, SERF2, SERINC1, SERINC3, SERP1, SERPINB1, SET, SETX, SF1, SF3A1, SF3A2, SF3A3, SF3B1, SF3B2, SF3B4, SF3B5, SF3B6, SH2D1A, SH2D2A, SH3BGRL, SH3BGRL3, SH3BP1, SH3BP5, SH3GLB1, SH3KBP1, SHFL, SHISA5, SHKBP1, SHOC2, SIGIRR, SIRT2, SIT1, SIVA1, SKAP1, SKP1, SLA, SLAMF6, SLAMF7, SLBP, SLC25A3, SLC25A5, SLC25A6, SLC2A3, SLC38A1, SLC3A2, SLC44A2, SLC66A3, SLC75A1, SLFN5, SLTM, SMAP1, SMARCA5, SMARCB1, SMARCC2, SMARCE1, SMC1A, SMCHD1, SMDT1, SMG1, SMIM26, SNAP23, SND1, SNRK, SNRNP200, SNRNP40, SNRNP70, SNRPA, SNRPB, SNRPB2, SNRPC, SNRPD1, SNRPD2, SNRPE, SNRPF, SNRPG, SNRPN, SNU13, SNW1, SNX1, SNX17, SNX20, SNX3, SNX5, SNX6, SOD1, SON, SORL1, SP100, SP110, SPAG7, SPCS1, SPCS2, SPCS3, SPG21, SPN, SPOCK2, SPON2, SPSB3, SPTAN1, SQOR, SQSTM1, SRGN, SRI, SRP14, SRP19, SRP72, SRP9, SRPK2, SRPRA, SRRM1, SRRM2, SRRT, SRSF1, SRSF10, SRSF11, SRSF2, SRSF3, SRSF4, SRSF5, SRSF7, SRSF8, SRSF9, SS18L2, SSB, SSBP1, SSNA1, SSR1, SSR2, SSR3, SSR4, SSU72, ST13, ST3GAL1, STAG2, STARD7, STAT1, STAT3, STAT4, STAU1, STING1, STK10, STK17A, STK17B, STK38, STK4, STMN1, STMP1, STOM, STOML2, STRAP, STUB1, STXBP2, SUB1, SUCLG1, SUMF2, SUMO1, SUMO2, SUMO3, SUN2, SUPT16H, SUPT4H1, SURF4, SYF2, SYNCRIP, SYNE1, SYNE2, SYNGR2, SYNRG, SYTL1, SYTL2, SYTL3, SZRD1, TADA3, TAF15, TAF1D, TAF7, TAGAP, TAGLN2, TALDO1, TAOK3, TAP1, TAP2, TAPBP, TAX1BP1, TBC1D10C, TBCA, TBCB, TBX21, TC2N, TCEA1, TCF25, TCIRG1, TCP1, TECR, TERF2IP, TES, TEX264, TGFB1, TGFBR2, TGFBR3, TGOLN2, THEM4, THEMIS, THOC2, THOC7, THRAP3, THUMPD1, THYN1, TIAL1, TIGIT, TIMM17B, TIMP1, TINF2, TKT, TLE5, TLN1, TM9SF2, TMA7, TMBIM1, TMBIM4, TMBIM6, TMC6, TMC8, TMCO1, TMED10, TMED2, TMED4, TMED5, TMED9, TMEM109, TMEM123, TMEM14B, TMEM160, TMEM165, TMEM179B, TMEM219, TMEM230, TMEM248, TMEM256, TMEM258, TMEM35B, TMEM43, TMEM50A, TMEM59, TMEM9B, TMF1, TMOD3, TMSB10, TMSB4X, TMX1, TMX4, TNFAIP3, TNFAIP8, TNFRSF14, TNFRSF1A, TNFRSF1B, TNIP1, TNRC6B, TOMM20, TOMM22, TOMM5, TOMM6, TOMM7, TOP1, TOX4, TPI1, TPM3, TPM4, TPP1, TPR, TPST2, TPT1, TRA2B, TRABD, TRADD, TRAF3IP3, TRAM1, TRAPPC1, TRAPPC2L, TRAPPC3, TRAPPC5, TRAPPC6A, TRIM22, TRIR, TRMT112, TRPV2, TSC22D3, TSC22D4, TSEN54, TSLIG1, TSPAN14, TSPAN32, TSPO, TSR2, TSSC4, TSTD1, TTC1, TTC3, TTC38, TTC39C, TUBA1A, TUBA1B, TUBA4A, TUBB, TUBB4B, TUFM, TWF2, TXN, TXN2, TXNDC12, TXNDC17, TXNIP, TXNL1, TYROBP, U2AF2, U2SURP, UBA2, UBA52, UBAC2, UBB, UBC, UBE2A, UBE2B, UBE2D2, UBE2D3, UBE2E3, UBE2F, UBE2G2, UBE2I, UBE2L3, UBE2L6, UBE2N, UBE2V1, UBE2V2, UBE3A, UBL5, UBLCP1, UBXN1, UBXN4, UCP2, UFC1, UFD1, UFM1, UGP2, UHMK1, UPF2, UPF3A, UPP1, UQCR10, UQCR11, UQCRB, UQCRC1, UQCRC2, UQCRFS1, UQCRH, UQCRQ, URM1, USB1, USP11, USP15, USP16, USP28, USP34, UTRN, UXT, VAMP2, VAMP5, VAMP8, VAPA, VASP, VCL, VCP, VDAC1, VDAC2, VDAC3, VEZF1, VIM, VKORC1, VMA22, VPS13C, VPS26A, VPS26B, VPS28, VPS29, VPS35, VPS36, VPS4A, VPS4B, VPS51, VSIR, VTI1B, WAPL, WAS, WASF2, WASHC1, WBP11, WBP2, WDR1, WDR83OS, WIPF1, WIPI2, WSB1, XAF1, XBP1, XCL1, XCL2, XRCC5, XRCC6, XRN1, XRN2, YARS1, YBX1, YIPF3, YME1L1, YPEL3, YPEL5, YTHDC1, YTHDF2, YWHAB, YWHAQ, YWHAZ, YY1, ZAP70, ZBTB38, ZC3H15, ZC3HAV1, ZEB2, ZFAND6, ZFP36, ZFP36L1, ZFP36L2, ZFR, ZMAT2, ZNF207, ZNF22, ZNF24, ZNF428, ZNF638, ZNF655, ZNF683, ZNF706, ZNF800, ZNFX1, ZNHIT1, ZRANB2, ZYX

Column: Table_8.xlsx-single_CCI-Unnamed_2; Table_8.xlsx-comparative_CCI-Unnamed_2
Caption: between mild and severe SARS-CoV-2 infection ( Figure 6F ). Differential interaction analysis ( **Table S11**)  Cell-cell interactions analysis results  Click here for additional data file
Genes (420): A2M, ACE, ADAM10, ADAM12, ADAM15, ADAM17, ADAM28, ADAM9, ADM, ADM2, AGRN, AGRP, ALCAM, ANG, ANGPT1, ANGPT2, ANXA1, ANXA2, APOA2, APOC2, APOD, APOE, APP, AREG, AXL, B2M, BACE1, BACE2, BAG6, BAMBI, BMP1, BMP3, BMP6, BMP8A, BMP8B, BMPR2, BST2, BTC, BTLA, C4B, CALR, CCL15, CCL18, CCL2, CCL20, CCL22, CCL23, CCL28, CCL3, CCL4, CCL5, CCL7, CCL8, CCN1, CCN2, CD14, CD160, CD1D, CD2, CD200, CD200R1, CD22, CD226, CD244, CD274, CD28, CD36, CD40LG, CD47, CD48, CD55, CD58, CD59, CD5L, CD6, CD80, CD86, CD8A, CD9, CD96, CD99, CDH1, CEACAM1, CEACAM6, CFP, CHAD, CKLF, CLCF1, CLEC11A, CLEC1B, CLEC2D, COL16A1, COL18A1, COL1A1, COL4A3, COL4A4, COL4A5, COL5A3, COL6A2, COL6A3, COL8A1, COL9A2, COL9A3, CRTAM, CSF1, CTF1, CTLA4, CTSD, CX3CL1, CXADR, CXCL1, CXCL10, CXCL11, CXCL14, CXCL16, CXCL17, CXCL2, CXCL3, CXCL5, CXCL6, CXCL8, CXCL9, CYTL1, DDR1, DEFB1, DKK1, DLL1, DSC2, EBI3, EFEMP1, EFNA1, EFNA4, EFNA5, EFNB1, EFNB2, EFNB3, EGF, EGFR, ENAM, EPHA1, EPHA2, EPHA4, EPHA5, EPHB1, EPHB2, EPHB3, EPHB4, EPHB6, ERBB2, ERBB3, ERBB4, EREG, F12, FAM3C, FAM3D, FAS, FASLG, FBLN1, FBLN2, FBN1, FCER2, FGF13, FGF2, FGF23, FGF5, FGF8, FGFR1, FGFR2, FGFR3, FLT1, FLT3LG, FN1, FST, FURIN, FZD5, FZD8, GAS6, GDF11, GDF15, GHRL, GRN, GZMB, HBEGF, HHLA2, HLA-A, HLA-B, HLA-C, HLA-DMA, HLA-DMB, HLA-DPA1, HLA-DQA2, HLA-DQB1, HLA-E, HLA-F, HLA-G, HP, HSPG2, HYAL2, ICAM1, ICAM2, ICAM3, ICOS, ICOSLG, IFNG, IGF1, IGF1R, IGFBP3, IGFBP4, IL10, IL12A, IL15, IL15RA, IL16, IL18, IL19, IL1A, IL1B, IL1RAP, IL1RN, IL23A, IL27, IL32, IL33, IL4R, IL5, IL6, IL6R, IL7, INHBA, INHBB, INSR, ITGAL, ITGAM, ITGB1BP1, ITGB2, JAG1, JAG2, JAM3, JAML, KIT, KITLG, KLRB1, KLRD1, LAMA1, LAMA3, LAMA4, LAMA5, LAMB1, LAMB2, LAMB3, LAMC1, LAMC2, LGALS1, LGALS3, LGALS3BP, LGALS9, LIF, LIFR, LILRB4, LPL, LRIG1, LRIG2, LTA, LTBP1, LTBP3, MDK, MELTF, MFGE8, MICA, MICB, MIF, MMP13, MMP14, MMP7, MRC1, MST1, MUC1, MUC4, NCAM1, NCR3LG1, NECTIN1, NECTIN2, NECTIN4, NELL2, NOG, NOTCH1, NOTCH2, NOTCH3, NRG1, NRG4, NRP1, NTN1, NTRK3, ORM1, OSM, PARD3, PCSK1N, PCSK6, PDCD1LG2, PDCD6IP, PDGFA, PDGFB, PDGFC, PDGFD, PECAM1, PF4, PF4V1, PIP, PLA2G10, PLAU, PLAUR, PLXNA1, PLXNB1, PLXNB2, PLXNC1, PLXND1, PNOC, PODXL, POMC, PPBP, PTK7, PTN, PTPRC, PTPRF, PTPRH, PTPRJ, PTPRK, PTPRM, PTPRO, PTPRS, PTPRT, PTPRU, PTPRZ1, PVR, RAET1E, RETN, RGMA, RSPO3, RYK, S100A12, S100A8, S100A9, SAA1, SCGB3A1, SCT, SDC2, SDC4, SECTM1, SELL, SELP, SELPLG, SEMA3A, SEMA3B, SEMA3C, SEMA3E, SEMA3F, SEMA4A, SEMA4B, SEMA4C, SEMA4D, SEMA5A, SEMA6B, SEMA7A, SERPINA1, SERPINE1, SERPINE2, SERPINF1, SERPING1, SHH, SIGLEC1, SIRPA, SIRPB2, SIRPG, SLIT1, SLIT2, SLITRK6, SLPI, SNCA, SPN, SPON2, SPP1, ST6GAL1, TF, TFF3, TGFA, TGFB1, TGFB2, TGFBR1, TGM2, THBS1, TIGIT, TIMP1, TIMP2, TIMP3, TLR9, TNC, TNF, TNFRSF10A, TNFRSF14, TNFRSF1A, TNFRSF1B, TNFSF10, TNFSF12, TNFSF13, TNFSF13B, TNFSF14, TRAF2, TYROBP, VCAN, VEGFA, VEGFB, VTCN1, VWF, WNT10A, WNT5B, WNT7B, WNT9A, XCL1, YBX1, ZP3

Column: Table_8.xlsx-single_CCI-Unnamed_3; Table_8.xlsx-comparative_CCI-Unnamed_3
Caption: between mild and severe SARS-CoV-2 infection ( Figure 6F ). Differential interaction analysis ( **Table S11**)  Cell-cell interactions analysis results  Click here for additional data file
Genes (388): ACKR2, ACKR3, ACKR4, ACVR1, ACVR1B, ACVR2A, ACVR2B, ACVRL1, ADAM12, ADAM15, ADAM9, ADGRE2, ADGRG1, ADGRL1, ADGRV1, ADORA2B, ADRB2, ADRB3, ALCAM, ALK, APLP2, APP, ASGR1, ASGR2, ATP1A1, AXL, BAMBI, BCAM, BDKRB2, BMPR1A, BMPR1B, BMPR2, BTLA, C5AR1, CADM1, CALCRL, CCR1, CCR10, CCR2, CCR4, CCR5, CCR6, CCR7, CCR8, CD151, CD160, CD163, CD19, CD2, CD200, CD200R1, CD22, CD226, CD244, CD247, CD28, CD33, CD36, CD3D, CD3G, CD4, CD40, CD44, CD46, CD47, CD48, CD5, CD59, CD6, CD63, CD68, CD7, CD74, CD79A, CD80, CD81, CD86, CD8A, CD9, CD93, CD96, CDH1, CDON, CEACAM1, CELSR2, CHL1, CLEC2D, CNR2, CR1, CR2, CSF1R, CSF2RA, CSF2RB, CSF3R, CTLA4, CX3CR1, CXADR, CXCR2, CXCR3, CXCR4, CXCR5, CXCR6, DAG1, DCBLD2, DDR1, DLL1, DSG2, DSG3, EFNA1, EFNA5, EFNB1, EFNB2, EGFR, ENG, EPHA1, EPHA2, EPHA4, EPHA5, EPHB1, EPHB2, EPHB3, EPHB4, EPHB6, EPOR, ERBB2, ERBB3, ERBB4, ESAM, F11R, F3, FAS, FCGR2A, FFAR2, FGFR1, FGFR2, FGFR3, FLT1, FLT3, FPR1, FPR2, FPR3, FZD3, FZD4, FZD5, FZD6, FZD8, GP1BA, GP6, GPC1, GPC4, GPNMB, GPR171, GPR25, GPR35, GPR84, GPRC5A, GRM7, HAVCR2, HLA-E, HRH1, ICAM1, ICAM2, ICAM3, ICOS, ICOSLG, IFNAR1, IFNAR2, IFNGR1, IFNGR2, IGF1R, IGF2R, IGSF8, IL10RA, IL10RB, IL12RB1, IL13RA1, IL15RA, IL17RC, IL18R1, IL18RAP, IL1R1, IL1R2, IL1RAP, IL20RA, IL20RB, IL27RA, IL2RA, IL2RB, IL2RG, IL33R, IL5RA, IL6R, IL6ST, IL7R, INSR, ITGA1, ITGA11, ITGA2, ITGA2B, ITGA3, ITGA4, ITGA5, ITGA6, ITGA9, ITGAE, ITGAL, ITGAM, ITGAV, ITGAX, ITGB1, ITGB2, ITGB3, ITGB4, ITGB5, ITGB6, ITGB7, ITGB8, JAM3, JAML, KCNA3, KIR2DL1, KIR2DL3, KIR3DL1, KIR3DL2, KIT, KLRB1, KLRC1, KLRC2, KLRD1, KLRG1, KLRK1, KREMEN1, LAG3, LAIR1, LAMP1, LAT, LDLR, LEPR, LGR4, LIFR, LILRA1, LILRA4, LILRB1, LILRB2, LRP1, LRP10, LRP5, LRP6, LRP8, LTBR, LTK, MERTK, MET, MPL, MPZL1, MRC1, MST1R, MUC1, NCAM1, NCR1, NCR3, NCSTN, NECTIN1, NECTIN2, NECTIN4, NEO1, NOTCH1, NOTCH2, NOTCH3, NOTCH4, NPTN, NRG1, NRP1, NRP2, NTRK3, OPRK1, OSMR, PARD3, PDCD1, PDGFRA, PECAM1, PILRA, PILRB, PLA2R1, PLAUR, PLXDC1, PLXDC2, PLXNA1, PLXNA2, PLXNA3, PLXNB1, PLXNB2, PLXNC1, PLXND1, PODXL, PROCR, PTCH2, PTGER2, PTGER4, PTGIR, PTK7, PTPRC, PTPRE, PTPRF, PTPRJ, PTPRM, PTPRS, PTPRU, PTPRZ1, PVR, RAMP1, RHBDF2, ROBO1, ROBO3, RPSA, RYK, S1PR1, SCARB1, SCARF1, SDC1, SDC2, SDC3, SDC4, SELL, SELP, SELPLG, SEMA4A, SEMA4C, SEMA4D, SEMA7A, SIGIRR, SIGLEC1, SIGLEC5, SIGLEC9, SIRPA, SIRPG, SPN, TBXA2R, TFRC, TGFA, TGFBR1, TGFBR2, TGFBR3, THBD, TIE1, TIGIT, TLR1, TLR10, TLR2, TLR3, TLR4, TLR5, TLR6, TLR7, TLR8, TLR9, TM4SF1, TMIGD2, TNFRSF10A, TNFRSF10B, TNFRSF10D, TNFRSF11B, TNFRSF12A, TNFRSF13B, TNFRSF13C, TNFRSF14, TNFRSF17, TNFRSF1A, TNFRSF1B, TNFRSF21, TNFRSF25, TNFRSF8, TRAF5, TREM1, TREM2, TSHR, TSPAN1, TSPAN12, TSPAN15, TSPAN17, TSPAN5, TYRO3, UNC5B, VASN, VIPR1, VIPR2, VLDLR, VSIR

Column: Table_4.xlsx-NK_TEMRA_subcluster_marker_gene-CD8_NK-like_TEMRA_subcluster_marker_genes
Caption: CD16+ CD8+ TEMRA subpopulations and associated gene sets for each test are listed in **Tables S6, S7**  Marker genes differentially expressed in CD16+ CD8+ T cell subtypes and differential gene expression analysis results in CD16+ CD8+ T cell subtypes between the conditions  Click here for additional data file
Genes (285): ABI3, ACAA2, ACTB, ACTG1, ACTN4, ACTR3, ADGRE5, ADGRG1, AGTRAP, AHNAK, AKAP13, AKNA, ANXA1, ANXA2, ANXA5, ANXA6, AP2M1, APOBEC3C, APOBEC3G, ARF5, ARHGAP30, ARHGDIB, ARL4C, ARPC1B, ARPC2, ARPC3, ARPC5, ARPC5L, ATP5F1E, ATP5IF1, ATP5MC2, ATP5MF, BACC1, BANF1, BBLN, BRK1, BSG, BTG1, BTN3A2, C12orf75, CALM1, CALR, CAP1, CASP1, CCND3, CCT2, CD160, CD2, CD247, CD3D, CD52, CD53, CD63, CD69, CD7, CD74, CD99, CDC42SE1, CDK2AP2, CFL1, CIB1, CISD3, CLEC2B, CLIC1, CNN2, CORO1A, COTL1, COX5A, COX8A, CRIP1, CTSC, CTSW, CX3CR1, CXCR4, CYBA, CYFIP2, CYRIB, CYTH1, DBI, DDX5, DDX6, DENND2D, DNAJA1, DOK2, DUSP1, DUSP11, DUSP2, DUSP21, DYNLL1, EFHD2, EIF4A1, EIF4G2, ELF1, EMP3, ENO1, FCGR3A, FERMT3, FGFBP2, FKBP1A, FLNA, FUNDC2, G6PD, GAPDH, GNG2, GNLY, GNPTAB, GPI, GPX4, GSTP1, GYPC, GZMA, GZMB, GZMH, GZMK, HCLS1, HCST, HDAC1, HINT1, HLA-DPA1, HLA-DPB1, HLA-DQA2, HLA-DQB1, HLA-DRA, HLA-DRB1, HLA-DRB5, HMOX2, HNRNPU, HSP90AB1, HSP90B1, HSPA5, HSPA8, ICAM3, IFITM1, IFITM2, IL10RA, IL32, IQGAP1, ITGA4, ITGAL, ITGB2, ITM2A, JPT1, JUNB, KIR2DL3, KLRF1, KLRG1, LCP1, LEPROTL1, LGALS1, LIME1, LSP1, LY6E, LYAR, MACF1, MATK, MCUB, MRPL41, MSN, MT-CO3, MT-CYB, MT-ND1, MT-ND2, MT-ND3, MT-ND4, MT-ND4L, MT-ND5, MT-ND6, MYH9, MYL12A, MYL6, MYO1G, NAA38, NCOR1, NDUFB2, NDUFB4, NDUFB7, NDUFB9, NDUFS8, NKG7, NME2, NONO, NOP10, OSTF1, OTUB1, PABPC1, PDCD4, PDIA3, PDIA6, PFN1, PIK3R1, PKM, PNRC1, POMP, PPIB, PPP1CA, PPP1R18, PPP4C, PRELID1, PRF1, PRKCB, PSMA5, PSMA6, PSMA7, PSMB1, PSMB10, PSME2, PTGDR, PTPRCAP, PYCARD, PYHIN1, RAC2, RAP1B, RBBP4, RBM3, RBX1, RESF1, RHOA, RHOC, RIPOR2, RNF167, RNF213, ROMO1, RPL13, RPL13A, RPL22, RPL8, RPL9, RPLP1, RPLP2, RPN1, RPN2, RPS12, RPS14, RPS15A, RPS26, RPS27L, RPS28, S100A11, S100A4, S100A6, S1PR5, SAMHD1, SARAF, SDF2L1, SELENOT, SH3BGRL3, SPN, SPTAN1, STAT1, STAT3, STK10, SYNE1, SYNE2, TECR, TES, TMBIM4, TMCO1, TMED10, TMSB4X, TOMM6, TPM3, TPM4, TPR, TRIM22, TSPO, TTC38, TUBA1B, TUBB, TXN, TXNIP, TYROBP, UBE2V1, UCP2, UTRN, VAMP8, VASP, VIM, WDR1, XBP1, XCL2, ZEB2, ZFP36, ZFP36L1, ZFP36L2, ZYX

Column: Table_4.xlsx-subcluster_1_mild_vs_healthy-CD16_CD8_TEMRA_1_mild_vs_healthy
Genes (613): AAK1, ABHD14B, ABI1, ABI3, ABT1, ABTB1, ACAA1, ACADVL, ACAP1, ACTN4, ADD1, ADD3, AGK, AGTRAP, AHNAK, AKNA, ALKBH5, ANAPC11, ANKHD1, ANKRD12, ANKRD49, ANP32A, ANXA1, ANXA11, ANXA2, ANXA2R, ANXA5, AP1M1, AP3S1, API5, ARF5, ARHGAP25, ARHGAP45, ARHGEF1, ARID4B, ARID5B, ARL4C, ARL6IP1, ARL8B, ARMC8, ARPC2, ASAH1, ASH1L, ATF7IP, ATP2A3, ATP5F1A, ATP5F1D, ATP6V1F, ATXN7L3B, AURKAIP1, BABAM1, BAG6, BATF, BBLN, BCAP31, BCL7B, BET1L, BSG, BST2, BTG2, BTN3A3, C11orf58, C14orf119, CACYBP, CALM1, CALM2, CALR, CAMK4, CAPN2, CAPZA1, CASP8, CAST, CCAR1, CCDC124, CCDC25, CCL4, CCNL2, CCT3, CCT7, CD160, CD244, CD27, CD300A, CD3D, CD47, CD52, CD69, CD74, CD8B, CDC25B, CDC42EP3, CDC42SE1, CDC42SE2, CDIPT, CENPC, CHCHD10, CHCHD7, CHD9, CHLSN, CHURC1, CIB1, CIRBP, CITED2, CLEC2D, CLIC3, CLK3, CLN3, CLPP, CMC1, COPB2, COPS5, CORO1B, COX14, COX6C, COX7A2L, CRBN, CREB1, CRIP1, CRTAP, CST7, CTNNB1, CTSC, CUL4A, CUTA, CWC15, CXCR4, CYB561D2, CYFIP2, CYLD, DARS1, DBI, DCAF8, DDIT4, DDX39B, DDX3X, DEF6, DEGS1, DHX15, DIP2A, DNAJB1, DNAJB6, DOCK8, DUSP1, DUSP2, DYNLL1, DYNLT3, ECH1, EFHD2, EHMT1, EIF1AX, EIF2AK2, EIF2S3, EIF3G, EIF3J, EIF3L, EIF3M, EIF4A2, EIF4B, EIF4G1, EMG1, EML4, ENO1, ENY2, EOMES, EPRS1, EPS15, ERAP2, ERGIC3, F2R, FBXL5, FCGR3A, FIS1, FKBP8, FLI1, FNTA, FOS, FPGS, FRYL, FXYD5, FYN, GADD45B, GANAB, GCLM, GCSAM, GHITM, GIT2, GLIPR1, GLO1, GLRX, GMCL1, GNLY, GOLGA4, GOLGA7, GPR174, GPR68, GRAMD1A, GRB2, GRK6, GRSF1, GSTK1, GSTO1, GTF2A2, GTF2H5, GTF2I, GTF3A, GZMB, GZMH, GZMK, H1-3, H1-4, HBP1, HECTD1, HLA-DQA1, HLA-DQA2, HLA-DQB1, HLA-DRB1, HLA-DRB5, HLA-F, HMGB2, HMGN1, HMOX2, HNRNPA1, HNRNPA2B1, HNRNPA3, HNRNPH1, HNRNPU, HNRNPUL1, HOPX, HSD17B11, HSP90AB1, HSPA4, HSPA5, HSPA9, ID2, IFI16, IFI6, IFITM1, IFITM3, IFNAR2, IK, IKZF1, IKZF2, IL10RA, IL27RA, IL2RB, IL7R, INPP4B, IRAK4, ISCU, ISG15, ISG20, ITGA4, ITGB1, ITGB7, ITM2A, JOSD2, JUNB, KAT7, KCNA3, KDELR1, KGD4, KIF21A, KIR3DL1, KLF12, KLRB1, KLRC2, KLRF1, KLRG1, KMT2C, KMT2E, KPNB1, LASP1, LCP1, LCP2, LDHA, LEPROTL1, LGALS1, LPCAT1, LSM8, LTAP1, LTB, LUC7L3, LY75, LYAR, LYSMD2, LYST, MAGOH, MAP3K8, MAP4, MAPRE2, MARCHF7, MAZ, MCL1, MCRS1, MECP2, METAP2, MGST3, MICOS13, MITD1, MOB1A, MORC3, MRFAP1, MRPL34, MRPL41, MRPS18B, MRPS26, MS4A1, MT-ATP6, MT-ATP8, MT-CYB, MT-ND2, MT-ND3, MT-ND4, MT-ND4L, MT2A, MTCH1, MTDH, MYBL1, MYH9, MYL6, MYO1F, MYO1G, MZT2B, N4BP2L2, NAP1L1, NBDY, NCBP2AS2, NDUFA12, NDUFA5, NDUFB11, NDUFB9, NDUFS2, NDUFS5, NDUFV1, NEDD8, NELL2, NHERF1, NHP2, NIN, NKG7, NKTR, NLRC3, NONO, NOP10, NPC2, NPEPPS, NSG1, NT5C3A, NUCB2, ODF2L, OGA, OGFR, OGT, OLA1, ORMDL1, P2RY10, P2RY8, PAFAH1B1, PARL, PCBP1, PCBP2, PCF11, PCID2, PDXDC1, PHF1, PIK3IP1, PLAC8, PLEK, PLP2, PLSCR3, PNKP, PNPLA2, POLE4, POLR2B, POLR2E, POLR2F, POLR2G, POLR2K, PPDPF, PPID, PPM1G, PPP1CA, PPP1CB, PPP1R12A, PPP1R15A, PPP1R21, PPP2R5C, PPP3CC, PPP4C, PRDX5, PRDX6, PRKCH, PRKD2, PRPF8, PRR13, PSMA6, PSMB2, PSMB4, PSMB9, PSMD8, PTBP1, PTGER2, PTGER4, PTGES3, PTPN2, PTPN4, PUM1, PXN, QRICH1, RAB11A, RAB5IF, RAB6A, RAC1, RALGAPA1, RAP2B, RASA3, RASAL3, RBIS, RBL2, RBM22, RBM25, RBM4, RBM6, RBX1, RCBTB2, RCSD1, REEP5, RER1, RHOF, RHOH, RNASEH2C, RNF19A, RNF34, ROCK1, RPA2, RPL15, RPL28, RPL36AL, RPN2, RPS10, RPS19BP1, RPS2, RPS26, RPS27, RPS27L, RPS4X, RPS4Y1, RRAGA, RRAS2, RRP7A, RSRC2, RSRP1, S100A10, S1PR1, S1PR5, SACM1L, SAMHD1, SAT1, SAT2, SCAF11, SDAD1, SDF2L1, SDF4, SDHD, SEC11C, SEC61G, SELENOM, SENP6, SEPTIN1, SEPTIN7, SETD5, SETX, SF1, SF3A1, SF3B1, SF3B2, SF3B5, SH2D2A, SH3BP1, SHKBP1, SIVA1, SKAP2, SLBP, SLC25A1, SLC2A3, SLC35E2B, SLC3A2, SLC75A1, SLTM, SMAP1, SMDT1, SNAP23, SNRNP70, SNRPF, SP110, SPOCK2, SQSTM1, SRGN, SRI, SRRM2, SSR3, STARD3NL, STAT5A, STAU1, STK10, STK25, STK38, STMN1, STX16, SUGT1, SUN2, SURF4, SYNCRIP, SYNE1, SYNE2, SYNGR2, SYTL1, TADA3, TAF7, TAGAP, TAGLN2, TAP1, TASOR, TBK1, TBX21, TC2N, TCEAL4, TCF12, TCIRG1, TFDP2, THOC2, THOC7, THYN1, TIA1, TIMMDC1, TM9SF2, TMBIM4, TMC6, TMED10, TMED5, TMEM14B, TMEM160, TMEM179B, TMEM256, TMEM43, TMEM9B, TMX4, TNFRSF1B, TNKS2, TNRC6B, TOMM20, TOX4, TPD52, TPI1, TRA2A, TRAF5, TRAPPC3, TRIM14, TRIM27, TRPC4AP, TSC22D3, TSC22D4, TSEN54, TSPO, TTC1, TTC17, TTC39C, TUBA1A, TUBB, TXNIP, TYROBP, UBA2, UBA3, UBC, UBE2D2, UBE2D3, UBE2E3, UBE2F, UBE2I, UBTF, UQCR11, UQCRFS1, USP15, USP16, USP28, UTRN, VAPA, VDAC3, VEZF1, VIM, VMA22, VPS26B, WASF2, WDR33, WHAMM, WSB1, XAF1, XBP1, XCL1, XCL2, YIPF5, YPEL3, ZBTB38, ZC3H13, ZC3H15, ZFP36, ZFP36L2, ZFR, ZNF148, ZNF428, ZNF766, ZRANB2, ZYX
